Source: Rummagene, which extracts columns of genes from supplementary tables. Genes are given as human symbols even where the study used another organism, and not in the table's order.

Genes (6): AIM2, GAPDH, GSDMD, IL18, JAK2, STAT1
Column: IID3-12-e1317-s001.docx-0-Supplementary_Table_1_Primer_sequences_for_Real-time_PCR

Paper: PMC11170685
